Paper: PMC10320845
Source: Rummagene, which extracts columns of genes from supplementary tables. Genes are given as human symbols even where the study used another organism, and not in the table's order.

Column: v1.xml-Table_1-Genes
Genes (10): ASXL1, ATM, CHEK2, DNMT3A, JAK2, PPM1D, SF3B1, SRSF2, TET2, TP53
